Gene lists read by software from the paper's tables and supplementary files (Rummagene). Names were converted to human gene symbols, whatever the organism studied; row order is not kept.

Genes (7): CD36 HK2 LIPE PDK4 PLIN5 SLC2A4 UCP3
Column: SMS-35-e70132-s001.docx-0-Gene

Paper: PMC12417932
